Source: Rummagene, which extracts columns of genes from supplementary tables. Genes are given as human symbols even where the study used another organism, and not in the table's order.

Genes (1933): PPP6C, LASP1, MRPS15, RPL24, TIMP3, DNAJA2, IMMT, FKBP10, P4HB, SF3A1, MTHFD1, FLII, LSM1, YY1, ATAD1, GOLGA3, RFK, IPO5, SAR1A, CCAR2, AHNAK2, CUL4B, NUP98, FERMT2, PPP6R3, PRRC2C, POLDIP2, RARS2, DUSP23, GTF3C1, PSMB5, ZNF622, CAT, NMT1, AP2M1, TMEM97, ANXA5, LPP, REEP5, ACSF3, ASAH1, SDCBP, AHSA1, PRPSAP1, HDHD5, TKT, SCP2, RPL35A, ERP29, GNE, KRT2, TWF1, ADNP, AGL, DCD, ZNF384, MTMR2, HSD17B4, PYGL, EIF2S1, HNRNPH3, PPP5C, ATP5PD, UBXN1, EDIL3, POLR2A, DFFA, STMN2, CTR9, HK1, ANP32E, MRPS7, VBP1, CAPZA3, MBNL1, NNT, AKR1B1, TPP2, CACYBP, ERO1A, PLCG1, SEPTIN10, NDUFB6, SKIC8, CROCC, GUK1, CPS1, MRPS9, CLIC4, MCM5, MRPS30, WDR36, UGP2, SLIRP, PODXL, TBL1XR1, ETF1, PRKAR2A, POLR2E, ATP5F1A, ACTR2, DNAJB4, IDH3B, MRRF, ETFA, CDK2, PFKM, UBE2C, NUDC, PGRMC1, SNRPA1, DTYMK, CNOT12, DDX21, TOP2B, CHD1L, DECR2, PAPSS1, PDE12, TPT1, WDR1, PEG10, SEC24A, S100A8, RPL12, KIF21A, HTATIP2, ACTL6A, NAA15, THBS2, SUMO1, TIMM50, DENR, MRPL23, ATAD2, DCPS, MMS19, XPO7, CCT5, IL33R, KPNA3, WDR43, DBN1, GART, POLRMT, CBS, SUGT1, ILF2, SF3B3, TES, MIX23, MSN, CAPN1, SNU13, PARP14, ALYREF, SLTM, PMPCB, AGK, PTP4A1, CTBP2, NASP, ACO1, PDIA6, CLIP1, EIF2S2, PRPF19, SNRPA, STMN1, CCT8, PGM1, CEBPZ, CCN1, IGFBP7, CS, PARG, MFF, BLM, NDUFA6, MORF4L1, GALNT2, CHMP4B, IDH3A, LDHB, MTCH2, HARS2, SCAMP3, ITGB1, ARHGAP17, ATP1B3, APOO, NDUFB7, PSPC1, NSF, USP14, COTL1, PNKP, PPP1R13L, DDB1, RPSA, TFB2M, HEXB, MRPL1, EMC2, RCC2, OAT, UBL4A, RAN, SEC11A, LIMCH1, ARPC3, SEPTIN7, WDR18, DNAJB11, GDA, PKM, GPI, GNS, RPL7, DNM2, RPS24, CSE1L, DCTN3, HACD3, AAAS, CALML5, HDAC1, RALA, CAPZA2, BAX, AP1B1, NAP1L1, MYH9, GALE, NAP1L4, PCBP2, ARPC5, PGD, SERPINB3, PMVK, RNH1, IPO9, TPD52L2, H1-10, TMEM70, SPTBN2, CDK6, IMPDH2, ARHGAP1, P4HA2, VTA1, CTNNBL1, LRRC47, HMGB2, MRE11, RFC5, HINT2, RPL18A, GBP1, NIPSNAP1, HSPA5, RPS17, AIMP1, PPIH, TGM1, FKBP11, UGDH, SRSF1, HPRT1, UMPS, CCDC124, COX5A, G3BP2, QDPR, HP1BP3, MRPL22, YBX1, TTC9C, LAMP2, NUP133, LANCL1, CLTC, PSMG1, LAGE3, NDUFS3, EIF3F, ISOC1, INPPL1, MRPL11, EEF2, KATNAL2, COX7A2L, MTA2, BAZ2A, EIF4G1, SMC4, NT5DC1, ARL8B, PGK1, CTSD, AP1M1, ALDH18A1, GOLGA2, ARG1, RPS15, COPS6, NUMA1, NADK2, RALY, TAF15, XPO1, SVIL, ELAC2, PELP1, CTPS1, NAPRT, RAB5C, RPL30, PSIP1, FLNC, UTP20, RANBP2, CNPY2, RPN1, RACGAP1, NUP88, DAB2, LMAN1, HTRA1, ATP5F1B, PDHB, CHCHD3, CRTAP, TATDN1, CLIC1, SRRM1, PSMD2, PLOD2, EIF2D, MAP7, GAPVD1, CNN2, ENOPH1, RPS7, DNAJA1, NUBP2, LRRC40, RPS12, MON2, FDPS, DRG1, ANXA6, MRPL28, PDXK, DDOST, CAVIN1, MTDH, GCLM, ENO3, ESD, ELAVL1, NDUFB10, PRKDC, NDUFV1, GSTP1, CDSN, SH3BGRL, DPYSL3, MCCC1, MRPL45, PDCD5, LYPLA2, CASP14, FASN, HNRNPDL, AHNAK, FKBP3, NUP205, RBM14, HSP90AB1, DLST, EXOSC7, EIF3A, TRIM25, IMPDH1, B4GALT5, ARCN1, HEATR1, RPLP2, MTPAP, PSMA5, G6PD, PSMC5, CRIP2, PPIF, LARP4, CSRP2, ARL1, CLPP, PSPH, RPL34, CNBP, AKAP12, ITPA, IDI1, HDAC2, HIKESHI, COPB1, VPS4B, SNX3, SF3A2, CALR, PYCR3, SARNP, CHD2, ATP1A1, PSMD8, CTSZ, SAMD9, SMARCA5, DST, EEF1B2, RPL32, ALDH2, STAT3, RBM8A, LARS1, PES1, EIF5B, XRN2, SLC3A2, RAB6A, PSMC3, SLC25A13, ATP6V1B2, RAVER1, MEMO1, LMNB2, BLVRA, PFDN2, COPB2, NACA, RPL26, WDR82, NOSIP, TMED2, TPM4, CRYAB, RTN3, PRSS3, ZNF512, CUL4A, GAPDH, ARF5, PEF1, ATP6V1H, DDX46, ACADM, VPS28, CAPG, RPS3A, LOXHD1, RPL7L1, SEPHS1, PAFAH1B3, PSMC2, PAPSS2, TOMM22, DCTN2, SELENBP1, ATP5PO, C8orf33, L1CAM, EIF4E, BCLAF1, NRDC, EIF3E, MRPL21, PPAT, APMAP, CSNK2A2, UBAP2L, NCAPH, SRSF6, MRPL16, PUS7, BLVRB, OGT, FAF1, PPID, S100A14, LYZ, CORO1B, SEC23B, PXDN, UBA6, ATP6V1C1, DHX15, PSME2, EIF2B2, ANLN, UPF1, BORCS5, NCBP1, FASTKD2, UTP4, AMOTL2, PPT1, AK2, PALLD, DIAPH3, AKR1C3, TOMM70, EHD2, TTLL12, MCAT, SRRT, GPC1, RANBP1, FH, CAPZA1, NDUFA10, SLC16A1, LDHA, CAD, RPS15A, ATP6V1E1, ERAL1, TXLNA, TIMM44, EXOSC4, ELOB, SRP14, RAP1B, AP2A1, TSLIG3A, MAP2K2, FHL2, PITPNA, LRRC59, GBE1, ZNF512B, WASHC5, COMMD8, PPP2R2A, HSPA4, ERGIC1, MPRIP, RPL26L1, TCOF1, COPS8, CYB5R3, RPS14, TXNL1, SLC25A11, EPPK1, RPP30, PSMA4, SRSF9, AP3D1, PA2G4, PSMD3, RPL22, SEC24C, LRPPRC, SNX12, GRWD1, KPRP, ARMC1, PTGES2, CNN3, RPL23, IDH2, PSMD13, ROCK2, GGCT, SKIC2, TST, GRSF1, EPRS1, NUSAP1, NCAPG, RO60, EIF2B1, STAT1, FHIT, DDX24, PSMF1, CHD3, MRPL47, SAP18, ZNRD2, VWA8, SMU1, KYNU, MAPRE1, ACIN1, SMC3, MRPL46, HNRNPH1, NIF3L1, IDH1, CRYZ, EIF4B, VPS25, DRAP1, PAICS, SAFB, FBL, FIS1, MTR, DIS3, UFC1, PAWR, GMPS, PUDP, PRKCSH, GRIPAP1, NIPBL, BZW2, ADSS2, SND1, APEX1, ADK, EFHD2, NHERF1, MMAB, SYNCRIP, PMPCA, ITGAV, CLUH, NARS1, PWP2, DNAJC21, RAB18, PHGDH, PLXNB2, STOM, SPTAN1, TNPO1, TXN, SERPINB12, CAPNS1, ACTN4, NGDN, RNPEP, SNRPB2, EIF4A1, CNP, AKR1A1, MAGOHB, CLINT1, NIP7, BRIX1, ECH1, LUC7L3, IGF2BP3, GRPEL1, NOP58, ETHE1, RSU1, UROD, WBP11, PSMB3, PDIA4, TPR, NAXE, AASDHPPT, BCAS2, RPS2, TUBB6, HNRNPD, CHD4, KIF5B, LAMP1, DDX5, CYB5B, GMPPA, ENAH, EBP, MRPS26, NUP107, NXN, DHX30, ATL3, GSTK1, NUP188, PABPC1, DNAJB1, TUFM, PYCR2, DCTPP1, PSMD10, GNPDA1, S100A9, HSP90AA1, VARS1, HSPA8, CYRIB, PGAM1, ACSL4, HNRNPAB, MRPL44, PDE4D, AGPS, TMED10, DEK, DDB2, DNAJA3, NDUFB5, DNAJC8, NDUFA12, SRRM2, CCT2, SEC13, SNX1, SMS, PDAP1, SLC25A3, GNAI3, WIZ, KRT18, ATAD3A, PDCD11, POLR2H, NAPA, LTF, ACTBL2, LGALS7, PGLS, DNPH1, PPP3R1, TXNDC12, EHBP1L1, PRPS2, BUB3, CORO1C, ACOT7, BMS1, ACAD9, NSFL1C, NXF1, RPL10, CCT4, PSMD1, MRTO4, RIMOC1, RRP1, ARL3, CYFIP1, GGH, HINT1, LMO7, SMC5, MANF, SERPINB5, STT3A, EMC1, MYDGF, TXNDC9, ILK, LARP1, UGGT1, HNRNPF, TRAP1, EIF3H, UBE2M, TP53BP1, LAMC1, ANXA7, MPDU1, RPS5, TJP2, GPS1, HECTD1, PLEC, EHD1, DDX54, GBA1, CAPN2, G3BP1, TOP2A, HPDL, HMGA1, ADH5, WDR12, PRDX5, MRPL30, OXCT1, DSG1, U2AF2, ZC3HAV1, MYLK, PARP4, PDE3A, PNKD, STXBP1, KIF20A, C1QBP, RDX, TMEM33, PMM2, NDRG1, VAT1, SMCHD1, NTMT1, PRKAR1A, SRSF11, LGALS1, LRRC57, CANX, UBE4B, MAT2A, RPL18, SMARCA2, H3-7, RPS11, SYMPK, HK2, ACAT2, YWHAE, MYO1E, GOT1, PFN2, DNMT1, GAR1, PSMC1, DUSP3, ARL6IP5, FUNDC2, RAB14, TUBA4A, HEBP1, MYH10, SPAG9, PARVA, PSMD9, GPX8, NUP85, NME1, DAP3, XRCC5, CHMP2A, CDC42, RBM12, H4C1, ABCF1, TXNRD1, IARS2, CHTOP, MCM6, BCAP31, USP15, VPS29, RPL35, HSPB1, NONO, VCP, HIBCH, PDCL3, TF, IPO11, UBA2, GEMIN4, USO1, UBE3A, SIN3A, UBQLN1, SERBP1, MT-CO2, MTAP, CDKN2A, RPL13, NPEPPS, DDX23, GATD3, YWHAQ, DDX27, TMED9, SOD1, ADSL, DPYSL2, DLD, TELO2, IGF2R, API5, LGALS3BP, TOP1, HMGB3, GSTM3, SDHA, PCNA, TUBA1B, SCO1, IQGAP2, XPC, NUP160, PDCD6, PRMT1, ATP6V0D1, TMCO1, GOLPH3, ANXA1, FKBP2, PTPMT1, MRPL17, NDUFS8, RPF2, CPA4, MRPS22, ALDH1A2, EEF1G, HNRNPU, CPNE3, RAB10, RARS1, H3C15, SBSN, SERPINB6, MCM3, HAT1, EIF4A2, TRMT1, EDC4, TOE1, ALDH1B1, SEC31A, CLNS1A, RPS20, USP7, NUP155, BST2, EXOSC2, LXN, RAB21, NOP14, RPL11, RANGAP1, IDH3G, RPL9, PLS3, SFXN3, ACACA, UCHL5, NT5C2, PUF60, TRAPPC3, TMOD3, RRBP1, RFC3, CKAP5, IST1, HNRNPM, MRPL43, CLPX, ALDH7A1, YWHAH, SCGB1D2, TMEM200C, IAH1, GDI1, CBX3, LAS1L, TRIP12, CPNE1, QNG1, HNRNPL, H1-5, EIF3I, GTF2F2, PPP4R3A, SART1, STT3B, TUBB3, TXNDC17, PDHA1, PKP1, EIF4G2, MYH14, COPG1, ASNS, MPST, ADPRS, PLCB3, GTPBP4, ARPC1A, PLAA, TMED4, MYOF, THOP1, ANP32B, COX4I1, DHX9, SDHB, RUVBL1, ME2, NUDT5, VIM, PSMB1, HNRNPK, EWSR1, MCM7, TYMS, ACSL3, PBK, RPL7A, THRAP3, RPL5, RPS8, EML4, RFC1, ALDH3A2, MOV10, YWHAB, CCAR1, VASP, GOLGB1, AHCTF1, RRP12, GINS2, SON, PLIN3, LMNA, BZW1, TRAFD1, CFL2, GET3, RAB1B, CSRP1, PABPN1, VDAC1, NUDT1, DPM1, UTS2, CPSF1, BTF3, PAFAH1B1, NLN, ATP5F1C, IGF2BP1, AARS2, EIF3D, CAVIN3, GFPT1, YBX3, CTSC, PNPT1, RPS13, SPTY2D1, TOMM34, NOP16, APOOL, S100A11, GPD2, ABHD10, NUP214, RAB32, FTSJ3, ACP1, YARS1, NUP50, TPM1, DIAPH1, COX20, RBM25, AARS1, CDK4, MACF1, ABHD14B, PCMT1, PCID2, UCHL3, MCM4, HDLBP, YKT6, SNX6, CD59, GRB2, APPL1, SUPT5H, POLE3, GINS4, PNPO, PARP10, MRPL3, PARK7, SMARCC1, EIF3G, SQSTM1, SLC7A5, PTCD3, PRPF40A, TFG, ANXA11, S100A4, EIF3B, AP3S1, RAB11B, BDH2, DDX56, RFC2, MARCKS, NAA50, UBR4, FKBP4, DYNC1LI1, NHP2, RPA2, P3H1, CSTB, FARSB, CELF1, MRPL13, GEMIN5, RPS19, RHEB, LRRFIP1, TRIM28, PARP1, SSBP1, LACRT, NAGK, RAD50, PSMD12, CSTF1, HNRNPR, IDE, RAB8A, PSMD11, EEA1, ITGA11, PC, MRPS25, WARS1, LMNB1, FBLL1, NOP56, MYL6, GMPPB, ATXN10, IK, GFM1, DDAH1, NUDT21, NDUFAF2, PCK2, MYL9, RNF114, CHLSN, RRM1, HLA-B, NUCLEOLIN, CPSF6, FASTKD4, CKB, SSB, MIF, SNRNP200, SRI, HADH, PRDX1, ATP2A2, EEF1D, COPS5, MSH6, SCO2, NDUFAF3, HNRNPUL1, ILF3, HNRNPA3, IPO7, RACK1, RPL8, KDELR2, AKR7A2, TRIP6, PARP2, TFB1M, USP48, TWF2, NDUFS7, AQR, PSMB4, PGRMC2, RBBP7, PTGES3, NPM1, NCCRP1, SPATS2L, SEC16A, MRPS35, CHP1, DDX18, TUBB4B, SUCLA2, S100A6, ASCC3, SRA1, USP5, NIBAN2, SRP68, RAD23B, SAE1, UBE2K, LONP1, PPL, HSPD1, ZC3H14, ARL2, PRPF8, SSU72, DNAJC9, COMMD4, ZNF207, EMD, ARF4, PNN, IPO8, SF3A3, CAV1, RPL36AL, KDM1A, PDPR, DSTN, TRIP13, POLG, CFL1, KPNB1, MRPS34, RPS4X, COPS7A, PEA15, TARS1, TMPO, THG1L, SSR4, NAA10, EPHX1, AP2B1, TALDO1, KPNA1, LTA4H, PFN1, AP3B1, DDX39A, AKR1C2, TOMM40, CD109, RCN1, SERPINH1, ISG15, RPL27A, LETM1, MKI67, CPT2, FLNA, DDX39B, MRPL9, NDUFS1, POP1, DUT, TOR1AIP1, SF1, PPIA, MESD, SF3B4, MTREX, STAG2, ERC1, VAPB, BUD23, H1-2, MVP, AKR1D1, TCERG1, MCCC2, PPIC, PSME3, BUD31, CAB39, NAT10, MAGEE1, SLC25A24, RPL6, RECQL, LIG3, RABEP1, PCNP, TGM2, NQO1, NT5C, KPLCE, XRCC6, PTRH2, DSC1, ATIC, TNS3, ELP1, FXR1, RPS6KA3, PSMD6, EXOSC10, ACOT9, ABHD11, RAB7A, DDX47, CNOT1, TGFBI, TMEM43, ARPC1B, RBL1, HSPA9, MAT2B, PITPNB, SUMF2, CCDC43, MAP2K1, UBA1, HNRNPA2B1, MYBBP1A, FLNB, SQOR, PRDX2, CPSF7, RPS23, FAM120A, SH2D4A, COX5B, DSP, XPOT, UBTF, SEPTIN9, DTX3L, IMPA1, JUP, HYOU1, LRBA, APRT, AIMP2, RBBP4, RBM39, BAG2, MRPS28, PSMB7, PPA2, SRPRB, GOT2, SNX2, PABPC4, TAGLN2, MAP2K3, TNKS, ATXN2L, SNRNP70, PDCD6IP, COASY, CCDC86, CIAO2B, ECHS1, CAST, HADHA, HARS1, ESYT1, SFN, SUPT16H, SMC1A, PSAT1, PPM1G, MCM2, EFTUD2, IMP3, TRNT1, ACO2, WDHD1, SPTBN1, RPS16, HDGFL2, TMEM109, SMC2, ALDOA, RABGGTB, TJP1, PHB1, NIT1, POLDIP3, BLMH, MAGED2, ACBD3, MSH2, RBM28, COPS2, SRPK1, PSMA1, TARDBP, PEX14, CBFB, SGTA, TBCA, MMUT, KRT6B, CTNNA1, RPL23A, KIF11, PSMD14, CTSA, MDH2, CRK, DNAJC10, PPP1CA, CLU, CYC1, GTF2I, PPP1R14B, RB1CC1, LZIC, SNRPC, GATAD2B, CA2, CDC5L, NCAPG2, SUB1, APOL2, RTCB, ARHGDIA, CCT7, GSDMA, COMMD9, NUDT16L1, CCT6A, FHL3, RTRAF, EDF1, PPP1R12A, UNC45A, NUP93, PYCR1, NCAPD2, UBQLN2, COPZ1, BSG, PSME4, GNAI2, KARS1, POLR2B, RPS6, PRDX4, MYO1C, UBE2R2, IQGAP1, COPA, SH3BP5, PRDX6, NOP2, TIMELESS, MATR3, BPNT1, MRPL37, ANP32A, PKN2, CKAP4, SURF4, LGALS3, GOLIM4, PITRM1, ZFR, RTN4, SEH1L, ETFB, NCKAP1, FUS, DNAJC13, RPS3, MCU, ACTN1, PLRG1, COPE, DLAT, PRPSAP2, CSTA, PCCA, TMA16, ATAD3B, HDHD2, RPL10A, EIF6, NAE1, DYNC1H1, SPC25, KCTD12, PSMA2, NDUFA8, FXR2, SF3B6, UBE2V2, PLOD1, HADHB, CCDC51, GMFB, RPL3, PDLIM7, RUVBL2, BYSL, MRPL38, PDS5A, AP1S1, HNRNPH2, APEH, OSBP, SLC25A10, RPL36, NDUFS2, KHSRP, MTHFD1L, S100A16, GIGYF2, PDCD10, PTGR1, PSMA6, PAIP1, RPL15, AGFG1, STEEP1, ANXA4, MRPL4, KHDRBS1, HNRNPA0, DDX1, AK1, ANXA3, GNB2, CHMP3, NME3, TUBB, HUWE1, HMOX1, RPS9, FOLR1, TLN1, BOP1, RPL4, CAP1, MAPK1, P4HA1, IPO4, RBM42, YTHDF3, GORASP2, ATP5F1D, PDS5B, GSTM1, COLGALT1, PRPF31, DYNC1I2, EXOSC5, GBF1, TSR1, SUCLG1, FUBP1, RCC1, PPIL1, TAGLN, ALDH3A1, PPME1, PRMT5, TTC1, NTPCR, VDAC2, RAD21, PPP1CB, TMX1, PSMD7, UBAP2, PDIA3, GLO1, STK24, GCN1, KRAS, TSN, OTUB1, PSMA7, PRPF6, SNRPD3, TAMM41, FARSA, PICALM, SSR1, NSUN2, SLC25A5, TPD52, GSR, LIMS1, DNAJA4, SART3, ACTR1A, SRSF2, PPA1, ABCF2, NCSTN, APOD, TGM3, COPS4, DECR1, SEC23IP, GLUL, SLC25A6, PFDN5, DARS2, GDI2, MGST2, UAP1, CAND1, CBR1, UBE2T, TBCB, NDUFAF4, SUCLG2, CMBL, SIGMAR1, EIF3M, UQCRC1, HSD17B10, MIPEP, VCL, UBE2S, GFUS, UFD1, RBM3, ARF6, SNRPD2, EARS2, CTNND1, FTH1, OCIAD1, TXNDC5, DDX42, ARPC2, SHROOM3, APTX, BASP1, GNL2, EIF2AK2, CSDE1, SUPT6H, ACACB, OGDH, RAB3GAP2, SEC22B, EIF3L, PGAM5, CALU, CBX5, PRP4K, KPNA4, FAM114A1, MRPL39, STIP1, PSMD5, HLA-A, EMC7, RAB3GAP1, ARL8A, AZGP1, PDLIM5, HSPA4L, ELOC, RSL1D1, HPCAL1, SRM, RPL14, DCXR, ACTG1, ANKFY1, SLC25A1, MRPL19, RNASE7, FABP5, CNDP2, MYG1, HEXA, DCTN5, MCAM, EIF4A3, UQCRC2, RAI1, TECR, TMEM263, ACLY, MRPL14, EIF4H, PHB2, ZYX, TFRC, NDUFA9, SSRP1, TPI1, YWHAZ, PSME1, MRPL48, TBCD, CIAPIN1, DNAJC7, DARS1, EBNA1BP2, PLA2G4A, ACADVL, NIT2, ZC3H4, PPP2R1A, ABCE1, GIPC1, SBDS, CYB5R1, EHD4, NDUFA5, LIG1, SYNE1, EMG1, SFXN1, EPB41L1, MAP4, SRP72, CTTN, PPIB, ARIH1, MRPL10, NIFK, CAPRIN1, CDKN2AIP, DHFR, PNP, POLR2C, PEBP1, MRPS2, UBE2I, RNF213, PSMB2, SKIC3, SMARCA4, PLOD3, PLP2, YWHAG, TRA2B, TCEA1, CAPZB, USP10, SF3B2, RPS18, LAP3, AK3, MDH1, PSMA3, RPS25, PRKACA, CMPK1, RPL29, BCCIP, MRPS5, PRDX3, KTN1, GSTO1, ME1, VAPA, AIFM1, RPN2, CISD1, RPL19, RELA, SRSF7, LARS2, PGP, RFC4, FSCN1, GLS, TSLIG3B, MRPL24, CCT3, SCYL1, EZR, EIF2A, RPL27, S100A7, UHRF1, STRAP, GLOD4, IVD, RAE1, B2M, INF2, OXSR1, PIP, VPS13C, CARS1, ACTB, SNCA, PON2, DDX6, PFDN4, ENO1, PSMD4, SLC16A3, ALDOC, EPB41L2, VPS35, GRHPR, LYPLA1, MYO1B, BAZ1B, MACROD1, WDR3, BROX, PTRH1, ASPH, MAP1B, TRIO, IFT25, RAB35, RPA1, SNRPD1, NNMT, MRPL15, MACROH2A1, DKC1, PSMB6, PFAS, ATP6V1A, SEC23A, SF3B1, NPLOC4, LSM3, SKP1, MRPL18, SRP19, TRIR, AHCY, MCTS1, EIF3J, SRSF3, MRPS27, RAB9A, AIP, FAF2, CYB5A, RPL21, XRCC1, XPO5, NDUFB9, ACAT1, EXOSC1, EBF2, GLRX3, IL18, UBE2L3, ACTR3, IARS1, PSMC4, ACAA2, KPNA2, WDR77, PFKP, HSP90B1, DDX17, HSPH1, SHMT2, EIF5, CTNNB1, FN1, TRIM16, STOML2, CCDC47, FAM50A, RAP1GDS1, KIF23, CDC37, RPL28, UCK2, PIR, STK40, CCNB1, RRM2, PITHD1, HDGF, METAP2, PHIP, ARPC5L, CBX4, SFPQ, ADRM1, C5orf24, FANCI, TSG101, MRPL20, CD44, HCFC1, FEN1, OLA1, DNM1L, NOLC1, SMAD2, PGM2, AK4, NAMPT, SORD, GNL3, PTBP1, NANS, PAFAH1B2, CHORDC1, ATP5PB, ATP6V1G1, PBRM1, BID, COPS3, VPS26A, TFAM, CPA1, ADAR, DSC3, PNO1, FUBP3, PCBP1, NOL6, NUDCD2, TSFM, RPL31, PDCD4, GANAB, TCP1, CALD1, PSMC6, UBLCP1, ALDH9A1, GINS1, DHX29
Column: ANIE-61-0-s002.xlsx-2067_peptides-Unnamed_3
Caption: Supporting Information  Click here for additional data file

Genes (298): SKIC8, RPL29, NACA, RBBP4, CAVIN1, TMPO, ACO2, RB1CC1, ACAA2, PARP14, RPS16, STK40, GNPDA1, HADHB, PSAT1, PARP10, RPS19, RPS7, OCIAD1, EZR, RDX, TUBB6, NME3, TRAP1, HNRNPD, COPB2, SUPT16H, SSBP1, PNKP, TIMM44, USP5, TF, PITRM1, U2AF2, POLRMT, DDX21, COX20, GDI2, PTGES3, CALD1, SNRPD1, ARPC5, SNRPB2, GCLM, RPS15, BAZ1B, CSDE1, FUS, LASP1, ZNF207, HNRNPA3, MRPL47, ADPRS, SMU1, RNH1, BRIX1, TOP2A, XPC, ACOT9, RECQL, SRP14, VWA8, SHMT2, FASTKD4, SLC25A6, TFB2M, AMOTL2, DPYSL3, NUMA1, MAGOHB, APEX1, PIR, PKM, SQSTM1, RPS14, RRM2, PTP4A1, DHX15, HADHA, PCNA, HINT2, LONP1, STK24, MRPL45, SMARCA5, PDHA1, PRKAR1A, STOML2, RPS20, MRPL20, TUFM, ELAVL1, CKB, CSRP2, LANCL1, CSRP1, GSR, ALDH1B1, TBL1XR1, GTPBP4, TPM4, RPL7A, PYCR2, CHD1L, NHERF1, PARP2, SLC25A3, UFD1, NCBP1, XRCC1, KIF20A, ACADM, HNRNPUL1, ITGAV, DHX30, LARS2, IDE, CS, KHSRP, SQOR, HDGF, ZC3H14, ALDH7A1, ALDH2, UBE2I, PRKCSH, CALU, ATP6V0D1, GOT2, SNRPD2, IMPA1, AKR1B1, DNAJC9, RPL14, USO1, PPP1CB, DAP3, TWF1, SUB1, RFC1, PDS5B, LRPPRC, ARPC1A, CPS1, MACROH2A1, PFKP, YBX1, RNF114, DYNC1I2, FEN1, HNRNPU, HIBCH, SERPINB6, RPS13, POLDIP2, MRTO4, GTF2I, ECH1, ACADVL, PNP, PALLD, RCC2, PDCD6, ZNRD2, TSLIG3B, SFXN3, NONO, CCDC86, HNRNPAB, GLS, TIMELESS, ALDH18A1, IDH3A, SF3A1, MRPL37, SUCLA2, NSUN2, HMGB2, NXF1, COX4I1, MRPS27, ABCF2, RPL7L1, SEC13, SNRPD3, ZNF512, DBN1, ADSS2, NANS, PEX14, RPS11, SBDS, TJP2, TFRC, CDKN2A, IARS2, ELAC2, SNRPA, ATP6V1A, HAT1, OLA1, MAPK1, PSMD4, DUT, DNM1L, HNRNPH3, ILF3, RPS3A, PABPN1, FARSB, HNRNPA2B1, TNKS, EWSR1, ERO1A, SYNE1, MMUT, HP1BP3, GSTO1, NDUFA9, MRPL18, MRPL43, GOLPH3, ZNF384, RPL18A, RPL19, PDE12, AKR1D1, TATDN1, STRAP, PRKACA, TOP1, ZC3HAV1, MYDGF, KATNAL2, RBM8A, HNRNPA0, SSRP1, CPSF6, PSMD7, PABPC1, SUGT1, MRPL39, NAMPT, SLC25A11, AHSA1, ZNF512B, TOP2B, MKI67, AP3B1, OGDH, SDHA, YY1, ATXN10, RPL34, ALYREF, MRPS25, FBL, KIF5B, UHRF1, KCTD12, H3C15, LRRC59, CAPRIN1, NDUFA10, MRPL28, PARP1, RPL22, NUSAP1, PLA2G4A, L1CAM, GFM1, NADK2, SARNP, NDUFS2, KARS1, DKC1, COPG1, FN1, ALDH1A2, NUDT5, RPS17, MRPL38, ALDOC, MTHFD1L, EIF2S1, CPA1, ZYX, ATP5F1D, LIG3, TXNL1, PPME1, TRIP12, BUD23, CHORDC1, MAT2B, RPS6, SMC3, HNRNPR
Column: ANIE-61-0-s002.xlsx-ANOVA_significant-Unnamed_3
Caption: Supporting Information  Click here for additional data file

Genes (34): ERO1A, ALDH2, CALU, AMOTL2, TBL1XR1, NHERF1, AHSA1, HINT2, FN1, PARP10, RPS26, EIF2S1, TSLIG3B, SYNE1, OCIAD1, ABCF2, SSBP1, MAGOHB, ALDH1A2, RPS27A, TNKS, PARP14, PEX14, MRPL18, CSDE1, SQSTM1, ZNRD2, SKIC8, DKC1, DNM1L, SQOR, ALDH1B1, L1CAM, ADPRS
Column: ANIE-61-0-s002.xlsx-Enriched_Proteins_Gene_names-DTB-NAD_enriched_proteins; ANIE-61-0-s002.xlsx-Enriched_Proteins_in_Cluster_2-DTB-NAD_enriched_proteins
Caption: Supporting Information  Click here for additional data file

Genes (258): RPL7L1, NDUFA10, SERPINB6, CAPRIN1, MACROH2A1, TUBB6, LONP1, ELAC2, DUT, SARNP, GLS, GLUD1, RPS14, ITGAV, IDE, MYDGF, ACOT9, IMPA1, TRAP1, AKR1B1, CALD1, YBX1, SUPT16H, PNP, NCBP1, RCC2, PRKACA, ALDH1B1, COPG1, RPS17, CS, SUGT1, GSR, VWA8, GDI2, COX4I1, ELAVL1, SUCLA2, SUB1, SF3A1, LRRC59, OLA1, SKIC8, RPL22, RPL29, SQOR, U2AF2, H3C15, RPS3A, TNKS, CSRP2, AKR1D1, PTP4A1, DKC1, DHX30, SQSTM1, POLRMT, STRAP, PSMD7, POLDIP2, HNRNPA0, STK24, HAT1, MRPL20, PALLD, CALU, ZNF207, SMU1, MRTO4, GSTO1, RECQL, USO1, PLA2G4A, TWF1, MRPL28, NHERF1, RPS6, RRM2, EIF2S1, AHSA1, ALYREF, MAT2B, CPA1, RPS11, ALDH7A1, CSDE1, RPS27A, PKM, RPS13, GOLPH3, HIBCH, HNRNPA3, UFD1, SRP14, LASP1, DPYSL3, HDGF, FN1, RPL18A, NXF1, DHX15, NME3, EZR, SBDS, SNRNP40, RPL7A, SLC25A3, HADHA, KATNAL2, TBL1XR1, ZNRD2, GFM1, IDH3A, RPS7, HNRNPA1, MRPL37, ARPC5, HNRNPUL1, HNRNPR, CPS1, CSRP1, ATXN10, TUFM, SMARCA5, CPSF6, EWSR1, SNRPD1, NACA, PIR, SDHA, ILF3, ACADVL, CKB, CDKN2A, SHMT2, TFRC, ATP6V1A, ADSS2, SNRPA, CAVIN1, SSRP1, ERO1A, COX20, H2AZ2, ARPC1A, NONO, TPM4, PFKP, ECH1, NDUFA9, ABCF2, HNRNPD, DDX21, KARS1, ACAA2, RPS26, LANCL1, PDE12, PDCD6, GCLM, PYCR2, PPME1, ALDOC, RDX, OGDH, PRKAR1A, TIMM44, RNF114, FEN1, PABPC1, KIF5B, NAMPT, ATP6V0D1, AP3B1, ALDH18A1, PDHA1, GOT2, TXNL1, RPS16, AMOTL2, RNH1, SSBP1, PSMD4, NANS, HNRNPH3, SFXN3, HNRNPAB, RPS19, KHSRP, FARSB, RPL14, PSAT1, SYNE1, USP5, ALDH1A2, MRPS25, ALDH2, RPL19, OCIAD1, SMC3, MAGOHB, MRPL39, PPP1CB, ATP5F1D, NSUN2, MAPK1, KCTD12, LARS2, RBM8A, SLC25A6, NUDT5, SNRPD3, MRPL38, TMPO, COPB2, SEC13, RBBP4, BRIX1, ACADM, SNRPB2, HADHB, RPS20, PARP10, SNRPD2, PTGES3, NDUFS2, MRPS27, MRPL47, RPS15, DAP3, CHORDC1, RPL34, NADK2, PRKCSH, FBL, L1CAM, UBE2I, GTPBP4, STOML2, HNRNPA2B1, ZYX, DYNC1I2, HNRNPC, TFB2M, SLC25A11, MMUT, MRPL43, PITRM1, ADPRS, MRPL45, IARS2, STK40, APEX1, HINT2, MRPL18, ZC3HAV1, PARP14, DNM1L
Column: ANIE-61-0-s002.xlsx-Enriched_Proteins_Gene_names-DTB-NAD_Olaparib_enriched_proteins
Caption: Supporting Information  Click here for additional data file

Genes (120): ALDH2, STK24, TBL1XR1, APEX1, TWF1, SMARCA5, ZNF512, H3C15, PEX14, HNRNPU, TOP2B, TIMELESS, MRPL43, HNRNPA1, MRPL37, DDX21, RPL22, SUPT16H, ZNF512B, ELAC2, AKR1B1, PPME1, HMGB1, GTPBP4, RPS19, PNKP, RPS26, DNAJC9, GTF2I, OLA1, ZC3H14, CPSF6, HADHA, PARP14, LRRC59, SQSTM1, SMC3, GOLPH3, U2AF2, HDGF, FEN1, GDI2, BAZ1B, CSRP1, BUD23, RBBP4, ITGAV, L1CAM, MRTO4, RFC1, SARNP, TJP2, TFB2M, KIF20A, ZNRD2, RPS27A, NUMA1, HP1BP3, XPC, TMPO, UHRF1, FN1, YY1, PDS5B, ADPRS, MRPL38, MRPL20, TOP1, PARP2, SUB1, RBMX, LIG3, TOP2A, RPS14, ATP5F1D, ACAA2, RPS17, SSRP1, NUSAP1, RNF114, COX4I1, PARP10, XRCC1, NSUN2, NONO, CHD1L, TNKS, ALYREF, NCBP1, MAPK1, AMOTL2, DKC1, MKI67, RDX, CCDC86, NDUFS2, HNRNPAB, STK40, NADK2, HNRNPA0, PABPN1, ZNF384, PARP1, EWSR1, GNPDA1, STOML2, SNRNP40, HMGB2, ZC3HAV1, SNRPB2, ARPC5, DUT, PCNA, RPS3A, OCIAD1, HNRNPA2B1, MACROH2A1, ACADM, FUS, BRIX1
Column: ANIE-61-0-s002.xlsx-Enriched_Proteins_Gene_names-DTB-NAD_H2O2_enriched_proteins
Caption: Supporting Information  Click here for additional data file

Genes (205): RPL18A, FN1, RPL34, CPSF6, RPS19, PARP10, DNM1L, FBL, GSR, HNRNPA2B1, RNF114, TFRC, AKR1D1, NACA, XRCC1, STRAP, HNRNPH3, ABCF2, KHSRP, ATP6V1A, ZC3HAV1, NCBP1, PRKACA, NAMPT, NDUFA10, RPS3A, VWA8, CHORDC1, ACAA2, SRP14, CHD1L, ECH1, SEC13, RPL29, MRPL37, SSRP1, BAZ1B, MRPL43, PPP1CB, CAVIN1, GOLPH3, TWF1, ACADM, SMU1, SUCLA2, RRM2, NDUFA9, TXNL1, ADSS2, GDI2, KCTD12, HMGB1, STOML2, MAPK1, SERPINB6, RPS26, NSUN2, SMC3, SMARCA5, ATXN10, SNRNP40, PARP14, NHERF1, LIG3, MRPL28, SF3A1, HNRNPA1, MRPL47, HP1BP3, DNAJC9, ALDH1A2, MAGOHB, RPL22, USP5, PIR, COX4I1, CDKN2A, H3C15, HAT1, COPB2, SBDS, RDX, TNKS, ITGAV, ARPC1A, SYNE1, RPL7A, MAT2B, GNPDA1, DKC1, CSRP2, RPS14, CSRP1, MRPL18, PARP1, AP3B1, AMOTL2, SNRPB2, ERO1A, HNRNPA0, FEN1, RPL14, TJP2, SNRPD2, PSMD4, SUPT16H, CAPRIN1, OCIAD1, EIF2S1, ALYREF, PDS5B, PPME1, ALDOC, MRPS25, MRPL45, GTF2I, SUGT1, SUB1, MACROH2A1, MRTO4, TBL1XR1, NUDT5, AKR1B1, U2AF2, EWSR1, HADHA, SNRPA, PALLD, NADK2, TPM4, PRKCSH, PABPN1, ATP6V0D1, APEX1, BUD23, COX20, RPS15, CSDE1, HADHB, RPS20, HMGB2, TMPO, RPS27A, STK40, HNRNPC, LASP1, HNRNPAB, PTGES3, LRRC59, MYDGF, PNP, ADPRS, RPS16, ALDH2, RPL19, PSMD7, IMPA1, HDGF, CALU, PKM, GCLM, GTPBP4, STK24, SARNP, CCDC86, MMUT, MRPL39, RPS11, DDX21, POLDIP2, ARPC5, RBM8A, TFB2M, SLC25A11, HINT2, DUT, SKIC8, RPS17, RPS7, RPS6, PTP4A1, NME3, RBBP4, NONO, ELAVL1, SSBP1, ATP5F1D, RPS13, YBX1, RBMX, RPL7L1, PEX14, L1CAM, ELAC2, OLA1, TATDN1, MRPL38, SQSTM1, TOP2A, TOP1, NDUFS2, SNRPD3, BRIX1, UFD1, MRPL20
Column: ANIE-61-0-s002.xlsx-Enriched_Proteins_Gene_names-DTB-NAD_H2O2_Olaparib_enriched_proteins
Caption: Supporting Information  Click here for additional data file

Genes (59): TRIP12, TIMELESS, MRTO4, TOP2B, ZNF512, YY1, DDX21, SUPT16H, FEN1, ZNF384, ACAA2, TJP2, NANS, APEX1, NXF1, XPC, TMPO, PCNA, MACROH2A1, HNRNPAB, DNAJC9, ACO2, HMGB2, PNKP, NUSAP1, RFC1, GTF2I, PARP1, HNRNPUL1, MKI67, TOP1, BUD23, H3C15, HNRNPU, GTPBP4, ZC3H14, NUMA1, ITGAV, SMARCA5, TOP2A, CHD1L, KIF20A, BAZ1B, RNF114, EWSR1, CCDC86, PARP2, UHRF1, LIG3, SSRP1, PDS5B, XRCC1, SMC3, HADHA, FUS, BRIX1, HP1BP3, PABPN1, ZNF512B
Column: ANIE-61-0-s002.xlsx-Cluster_Gene_names-Cluster_1
Caption: Supporting Information  Click here for additional data file

Genes (237): RPS20, OGDH, SUB1, DPYSL3, KARS1, TFB2M, KHSRP, PTP4A1, TUFM, TWF1, COPB2, IDE, DNM1L, CALU, MRPL43, CSRP2, AMOTL2, ADSS2, PRKACA, MAGOHB, SNRPD3, ALDOC, SHMT2, COX4I1, SEC13, L1CAM, ILF3, SDHA, TXNL1, RPS7, RBBP4, SF3A1, FASTKD4, HNRNPH3, STOML2, PARP10, EIF2S1, PIR, SFXN3, RPS11, ARPC5, MRPL47, GNPDA1, SKIC8, CPS1, GDI2, SQSTM1, LASP1, SNRPA, PRKCSH, RPS17, CSRP1, KCTD12, TNKS, PEX14, SMU1, RPL19, MRPL37, YBX1, PSMD4, GOT2, LARS2, CALD1, EZR, MRPL18, SSBP1, CKB, PNP, ALDH1B1, NADK2, FN1, TUBB6, ZNF207, NONO, SARNP, PRKAR1A, UFD1, PSAT1, PFKP, PALLD, GSTO1, RPL18A, RPS6, CPA1, MRPS27, ZNRD2, MRPS25, MTHFD1L, VWA8, RPS16, ATP6V0D1, DYNC1I2, SNRPB2, TPM4, HINT2, RPS3A, RDX, PARP14, CSDE1, MAT2B, TATDN1, ALDH2, MMUT, DAP3, NME3, HAT1, TFRC, ARPC1A, ACADM, ALDH7A1, STK24, RPL34, RPS19, MRPL20, AKR1B1, AKR1D1, RPL7L1, PLA2G4A, CS, USP5, GFM1, RPL29, TBL1XR1, ATP6V1A, GCLM, OCIAD1, PABPC1, PITRM1, SLC25A11, MRPL45, GOLPH3, RPS14, DKC1, RRM2, ERO1A, ELAVL1, PPP1CB, AHSA1, RPS13, PDE12, RBM8A, RECQL, FARSB, HDGF, CPSF6, SNRPD2, OLA1, CDKN2A, ALDH1A2, NDUFS2, POLDIP2, ZC3HAV1, ADPRS, HNRNPA3, STRAP, DHX15, U2AF2, ACADVL, TRAP1, GLS, SNRPD1, RPL7A, SLC25A6, LONP1, ELAC2, COPG1, HNRNPD, LRPPRC, SQOR, CAVIN1, NDUFA9, POLRMT, PPME1, IARS2, COX20, CHORDC1, AP3B1, PDCD6, MAPK1, PTGES3, IDH3A, IMPA1, KATNAL2, ALDH18A1, SLC25A3, TIMM44, ECH1, NAMPT, HNRNPA0, NACA, GSR, SUGT1, HIBCH, HADHB, RCC2, LRRC59, PSMD7, MRPL38, MRPL28, SYNE1, PDHA1, NUDT5, USO1, SRP14, NCBP1, ALYREF, ACOT9, RNH1, MRPL39, CAPRIN1, RPL22, STK40, ZYX, ATXN10, UBE2I, HNRNPR, HNRNPA2B1, PKM, LANCL1, TSLIG3B, MYDGF, RPL14, SUCLA2, TF, RPS15, DUT, FBL, KIF5B, NHERF1, ABCF2, NDUFA10, SERPINB6, DHX30, PYCR2, NSUN2, ATP5F1D, SBDS
Column: ANIE-61-0-s002.xlsx-Cluster_Gene_names-Cluster_2
Caption: Supporting Information  Click here for additional data file

Genes (235): RPL7L1, ADSS2, MYDGF, IDE, LANCL1, SFXN3, RBBP4, SQOR, KATNAL2, ECH1, PNP, SLC25A11, SNRPA, CPS1, PABPC1, LONP1, ILF3, DPYSL3, RECQL, PRKACA, ZNRD2, RPS16, SNRNP40, STK40, CSDE1, RPL19, DHX30, GLUD1, ARPC1A, TNKS, RPS14, SEC13, TXNL1, YBX1, ELAC2, EZR, TFB2M, PSMD4, SERPINB6, PSAT1, HIBCH, NUDT5, IMPA1, PPP1CB, TIMM44, SARNP, STRAP, OGDH, ALDH7A1, SUB1, AKR1D1, ALDH2, COPB2, ADPRS, CSRP2, RRM2, ELAVL1, AP3B1, USP5, GOT2, POLDIP2, PTP4A1, TRAP1, NSUN2, DYNC1I2, MAT2B, HINT2, ACADVL, CS, KIF5B, RPS15, NDUFA10, GLS, HDGF, TUBB6, PALLD, ERO1A, RPL34, ATP5F1D, VWA8, NHERF1, FN1, NDUFA9, LASP1, DNM1L, NCBP1, PRKAR1A, MRPL43, TWF1, NONO, PFKP, NACA, SNRPD3, AKR1B1, RPL22, UBE2I, SUCLA2, MRPL47, NAMPT, SKIC8, TBL1XR1, SF3A1, MRPS25, SHMT2, MMUT, GSR, CHORDC1, SRP14, OLA1, RBM8A, AMOTL2, CPSF6, USO1, SYNE1, MRPL20, TFRC, PIR, KCTD12, RCC2, ACADM, TUFM, RPL29, PPME1, U2AF2, RPS11, MRPL18, PDHA1, ZYX, PARP14, RPS17, ATP6V0D1, ARPC5, ACOT9, PKM, ALDH1B1, HNRNPH3, MRPL45, NDUFS2, ALDH18A1, EIF2S1, ZNF207, SNRPD1, HADHB, RPL14, MRPS27, SQSTM1, PITRM1, PARP10, CAVIN1, AHSA1, GFM1, HNRNPA0, PDE12, MRPL38, KARS1, CALD1, STOML2, COX20, MRPL28, HNRNPA3, RDX, CDKN2A, CALU, IARS2, ALYREF, ZC3HAV1, PDCD6, LARS2, MAGOHB, DAP3, POLRMT, IDH3A, RPL7A, PLA2G4A, ALDH1A2, COPG1, PTGES3, SDHA, RPS19, RPS6, HNRNPD, COX4I1, ATP6V1A, SUGT1, SLC25A3, ABCF2, PRKCSH, GCLM, SNRPB2, MRPL39, HNRNPC, HNRNPA1, TPM4, CSRP1, UFD1, L1CAM, PSMD7, CAPRIN1, RPS20, RPS3A, SLC25A6, FARSB, CPA1, SMU1, RPS26, RNH1, GOLPH3, HAT1, RPL18A, SSBP1, GSTO1, FBL, SNRPD2, OCIAD1, ALDOC, LRRC59, RPS7, SBDS, GDI2, KHSRP, DHX15, MAPK1, RPS27A, PYCR2, NME3, MRPL37, RPS13, CKB, NADK2, DUT, HNRNPA2B1, HNRNPR, STK24, DKC1, ATXN10
Column: ANIE-61-0-s002.xlsx-Enriched_Proteins_in_Cluster_2-DTB-NAD_Olaparib_enriched_proteins
Caption: Supporting Information  Click here for additional data file

Genes (7): GNPDA1, HDGF, PPME1, ADPRS, PARP10, RPS27A, ZNRD2
Column: ANIE-61-0-s002.xlsx-Enriched_Proteins_in_Cluster_2-DTB-NAD_H2O2_enriched_proteins
Caption: Supporting Information  Click here for additional data file

Genes (168): RPL7L1, SKIC8, RPS27A, TNKS, AMOTL2, RPS20, RPS17, SARNP, PALLD, GDI2, NONO, SNRPA, TPM4, SEC13, PSMD4, ATP5F1D, RPL34, OLA1, OCIAD1, CSDE1, SLC25A11, VWA8, HINT2, NDUFS2, MMUT, PTGES3, ARPC5, L1CAM, COX20, MRPL18, PARP14, U2AF2, COX4I1, PRKCSH, PKM, KCTD12, HDGF, SQSTM1, PPP1CB, NDUFA9, MAPK1, DNM1L, RPS14, UFD1, SNRPD3, TWF1, LASP1, RPL18A, ERO1A, PRKACA, MRPL37, RPS6, ARPC1A, RBBP4, NCBP1, STOML2, RPL29, PSMD7, ALDOC, SRP14, CDKN2A, RPS26, ADSS2, ALYREF, SMU1, NADK2, COPB2, SYNE1, RPS19, RPS13, STRAP, ABCF2, HNRNPH3, AP3B1, ATP6V0D1, SNRPD2, STK40, MRPS25, RDX, MRPL43, TFB2M, SSBP1, RPL14, EIF2S1, TFRC, ECH1, TATDN1, MRPL47, RPS11, RBM8A, CPSF6, AKR1B1, SBDS, CAPRIN1, MAGOHB, MAT2B, MYDGF, MRPL38, FN1, MRPL28, CSRP2, GCLM, HNRNPC, PNP, SUGT1, NUDT5, DUT, USP5, RPL19, MRPL39, ZC3HAV1, SUCLA2, DKC1, ELAC2, NDUFA10, SF3A1, HADHB, NACA, PIR, RRM2, PARP10, IMPA1, HNRNPA0, NSUN2, ELAVL1, ACADM, GNPDA1, KHSRP, CHORDC1, SNRPB2, NHERF1, ALDH2, ATP6V1A, NME3, TXNL1, AKR1D1, PPME1, CSRP1, ADPRS, MRPL45, RPS15, STK24, CALU, PEX14, NAMPT, RPL22, SUB1, HNRNPA1, GSR, PTP4A1, ALDH1A2, SERPINB6, CAVIN1, MRPL20, FBL, SNRNP40, GOLPH3, TBL1XR1, HNRNPA2B1, LRRC59, RPL7A, POLDIP2, HAT1, RPS16, RPS3A, YBX1, RPS7, ATXN10
Column: ANIE-61-0-s002.xlsx-Enriched_Proteins_in_Cluster_2-DTB-NAD_H2O2_Olaparib_enriched_proteins
Caption: Supporting Information  Click here for additional data file

Paper: PMC9315028
